Source: Rummagene, which extracts columns of genes from supplementary tables. Genes are given as human symbols even where the study used another organism, and not in the table's order.

Genes (9): NINJ2, CXCL8, AHNAK, LCN2, SLPI, MIF, STC1, SPP1, LTF
Column: frph-03-779979.nxml--Unnamed_1
Caption: depleted samples. The most abundant identified proteins from these two studies are listed in **Table 1**  Proteins elevated in menstrual fluid vs. peripheral plasma and known to facilitate repairNGALFABP-5FSTL-1MIFSLPIHEP4S100A8 S100A9 S100A11LTFSTC1NINJ2AHNAKOPNGal1 Gal3IL8VEGF-A

Paper: PMC9580638
